Paper: PMC2948039
Source: Rummagene, which extracts columns of genes from supplementary tables. Genes are given as human symbols even where the study used another organism, and not in the table's order.

Column: pone.0013092.s007.doc-0-TLR
Caption: but was not used for the present screening (see Method S1, Fig. S1 and **Table S5**)  TLRs expression in Caco-2/kb-seap-7. Results are expressed as MFI (Mean Fluorescence Intensity).(0.03 MB DOC)  Click here for additional data file
Genes (8): TLR2 TLR3 TLR4 TLR5 TLR6 TLR7 TLR8 TLR9
